Paper: PMC9263648
Gene lists read by software from the paper's tables and supplementary files (Rummagene). Names were converted to human gene symbols, whatever the organism studied; row order is not kept.

Column: mmc1.docx-1-antibody
Caption: Supplementary data 1
Genes (13): CD4 CD69 CD80 CD86 ICOS IL10 IL17A IL2 IL4 IL6R IL9 ITGAE PTPRC
